Paper: PMC11573789
Gene lists read by software from the paper's tables and supplementary files (Rummagene). Names were converted to human gene symbols, whatever the organism studied; row order is not kept.

Column: mmc2.xlsx-Lit_-_Ref_pairs-Unnamed_1
Genes (19): APEX1, ATG12, ATG3, BCAS2, BUD13, CDC27, DES, DMC1, FIS1, GLE1, HPSE, MED22, MOB2, MXD3, NAB2, NUP42, SNF8, STK24, TRMT61A

Column: mmc2.xlsx-NB_-_Ref_pairs-Unnamed_1
Genes (12): APEX1, BCAS2, BUD13, DES, GLE1, HPSE, MED22, MOB2, MXD3, NAB2, NUP42, TRMT61A
